Paper: PMC10140349
Gene lists read by software from the paper's tables and supplementary files (Rummagene). Names were converted to human gene symbols, whatever the organism studied; row order is not kept.

Column: Table_2.docx-0-Gene
Caption: . The top 10 genes defining each cluster are shown in Figure S3B and **Table S2**  Click here for additional data file
Genes (44): C1QC PTX3 CHGB CPXM2 ABCC8 ITGA5 SST MT-ATP6 GCG SPINT2 G6PC2 MT1M STAB1 MMP7 SAA1 PLIN2 DEPP1 ITGBL1 MT-ND3 MXRA8 MEDAG TTR HIF1A COL11A1 PRELP MT-ND2 SCG5 IER3 SOD2 SCGN SLC30A8 EMP1 RNASE1 POSTN APOD MT-ND1 INS SERPINE1 TMEM119 PCSK1N CHGA JCHAIN CAV1 LMNA

Column: Table_1.docx-0-Gene
Caption: ( Figure 2C ). The top 10 genes defining each cluster are listed in **Table S1**  Click here for additional data file
Genes (41): IFRD1 AMY2A SCTR TC2N SPARC TMEM259 CELA2B RRBP1 TTR PGC GOLGA8B SRRM2 RPL17 PRSS3 PLA2G1B CELA3B INS CLPS PRSS1 GCG RBPJL ITM2B S100A6 FGFR1 CDK5RAP3 CELA2A MGP GPT2 LYZ C3 PNLIP B2M MAT2A HNRNPH1 CELA3A SNRNP70 AMY2B SGK1 LENG8 ACADVL CD74

Column: Table_4.docx-0-Gene
Caption: The top 10 marker genes of each cluster are shown in Figure S3D and **Table S4**  Click here for additional data file
Genes (53): CXCL14 WFDC2 SFTA2 SPINK1 AREG COL11A1 PTHLH COMP C1QA MMP9 QSOX1 COL12A1 MSLN GCG MT-CYB FBLN1 C1QTNF3 MT-ND2 LTF PAEP ASPN CTSK MT-ND4 SLPI FNDC1 TCN1 FGG DCN AMTN TUBA1A TTR SERPINE1 LOX INS CHGB PNRC1 CCDC80 CCN2 AGR2 HNRNPDL APCS MT-CO3 CRP COL17A1 COL7A1 CHI3L1 F3 CGB3 MT-ATP6 CFTR FBLN2 MIA TNC

Column: Table_3.docx-0-Gene
Caption: . The top 10 genes of each cluster are shown in Figure S3C and **Table S3**  Click here for additional data file
Genes (60): MGP SERPINB1 COL1A1 MUC16 PI3 GAS1 MT-ND3 WFDC2 MT-ND1 PSCA LAMC2 APOL1 ANXA1 SFRP2 SLC6A8 MT-CYB CD74 DLG5 MT-ND4 COL6A2 MYL9 AKR1B10 MT-ND2 IMPA2 THY1 FABP5 KRT13 AZGP1 CCN2 POSTN TAGLN CDC25B BGN SYT8 C1QA COL6A3 MUC5B CAPN12 TYMP COXFA4L3 ADM CPS1 TNNI2 KRT6A EFNA1 TNFSF10 MT-CO3 GOLGA8A NDRG1 KRT5 CD55 TSPAN1 CRIP1 MUC20 HSD11B2 MMP2 HLA-DQA1 RHCG CEACAM6 ATP6V0C
